Source: Rummagene, which extracts columns of genes from supplementary tables. Genes are given as human symbols even where the study used another organism, and not in the table's order.

Genes (69): SF3A3, ATP6V1E2, MAP3K2, KLHL2, CKB, SMURF2, TRIM69, HIF1AN, LSM14B, PPIH, S100A11, WDR27, BSG, SMURF1, CKMT2, RECK, YAF2, CEP290, TEAD3, CTH, STING1, PGM1, ATP6V1G1, ACTC1, BCAM, WFS1, PDLIM7, UBTF, OLFML3, SETBP1, KLF5, IFIT5, S100A4, HSPB3, IFIT3, CCDC43, IFIT1, CACYBP, IFI16, FAM13C, ZNF423, WWTR1, S100A1, AREG, NAA38, ATP6V1D, SPP1, ASB9, BBLN, LARP1B, S100B, DVL1, TEAD4, ASNS, KIF2A, PTMA, MRPL38, DENND11, IKBIP, GAMT, IFIT2, SET, VGLL2, S100A6, S100A2, MYH9, N4BP2L2, GATM, SMAD7
Column: 12967_2018_1405_MOESM2_ESM.xls-S6-Caption_Fold_change_and_False_discovery_Rate_FDR_of_the_constituting_genes_of_consensus_subnetworks_identified_by_HotNet2
Caption: [19], as well as on both muscle and blood inflammatory cytokines and redox status [**2**]  Additional file 2: Table S1. Number of differentially expressed genes in the different groups and conditions. Table S2. Previous measurements: List of variables measured. Table S3. Network modules: HotNet2 results. Table S4. Network modules: HotNet2 consensus. Table S5. Network modules: Functional characterization. Table S6. Network modules: Gene differential expression. Table S7. Previous measurements: Differentials. Table S8. Previous measurements: Association with network modules. Table S9. Comparison of microarray results with qPCR validation of external datasets

Paper: PMC5819708
